Paper: PMC7614726
Gene lists read by software from the paper's tables and supplementary files (Rummagene). Names were converted to human gene symbols, whatever the organism studied; row order is not kept.

Column: v1.xml-Table_1-Target
Genes (11): HDAC10, HDAC3, HDAC9, HDAC4, HDAC8, HDAC7, HDAC6, HDAC5, HDAC1, HDAC11, HDAC2
